Gene lists read by software from the paper's tables and supplementary files (Rummagene). Names were converted to human gene symbols, whatever the organism studied; row order is not kept.

Genes (14): PPP1CB, TLK2, TBR1, PRKD1, EFTUD2, KDM6A, ACTL6B, HECW2, TRIP12, SOX11, U2AF2, MAP2K1, EBF3, KIF5C
Column: nihms971466.pdf-0-HGNC_symbol; nihms971466.nxml--HGNC_symbol
Caption: which had previously not reached the genome-wide significance threshold in the original DDD study (**Table 1**)  Additional genes achieving genome-wide significance in intellectual disability when considering only missense de novo mutations (DNMs) with PrimateAI scores ≥ 0.803Counts of protein truncating and missense DNMs are provided. P-values for gene enrichment are shown when the statistical test was run only with missense mutations with PrimateAI score ≥ 0.803, and when it was repeated for all missense mutationsPrimateAI score ≥ 0.803ACTL6BEBF3EFTUD2HECW2KDM6AKIF5CMAP2K1PPP1CBPRKD1SOX11TBR1TLK2TRIP12U2AF2

Genes (599): FCHSD2, EMX1, SLC38A7, ZNF391, EXOC3, GATAD2B, TOMM20L, SETD1A, ABL1, ZFHX3, NAA15, MED13L, TOB1, SHANK3, ARIH1, RBMS1, SMC1A, TGFBRAP1, JADE1, CCDC33, USP53, DTWD2, ZBTB18, KLHL15, AUTS2, NFATC4, GARNL3, BRPF1, NRIP3, DVL3, AHCYL2, PALB2, BCAS3, PRPF40A, QTMAN, WIPI1, CUL4B, MS4A1, KDM5B, CCDC178, EIF4EBP1, TRAK1, CCNL2, COPB2, YTHDF3, OR2L3, H1-4, MTIF2, DYNC1LI2, PRKAR1A, DNPEP, SLC5A11, RPAP3, CA5B, LRATD1, MSI1, PSMD3, LZTR1, SYT1, FIGN, PTCHD1, ODC1, ZC4H2, STARD9, MOGAT3, PGM2L1, SUMO4, CHD7, KMT2D, PTEN, CLU, TNFRSF1A, SPRY1, TRIM25, ZC2HC1B, SLA, CDH18, MVK, RSU1, NOP2, ITGB6, ZBED8L, BRINP2, GLRB, GGA2, TMPRSS7, TCF12, USP37, ATP6AP2, C1orf198, YY1, RAPH1, ASCC3, KDM6A, SART1, ASIC2, ZRANB3, EXT1, CRCT1, MTMR3, KLF1, FAN1, CTNND1, KIF11, PNLDC1, KANSL1L, IQSEC1, SSBP3, CNOT2, SLC35A4, HIVEP3, PGM5, TNPO3, PLXNA3, SLC34A3, ZCWPW2, AIFM3, PORCN, CAMKMT, GLI3, BICRAL, LARP1, PSD3, ANKH, ARHGEF15, DNAJA1, RNF20, SCN2A, SLC6A3, PIGO, SPRY2, ASXL3, SRRM2, TRA2B, PDE6B, ASAP2, SEMA6A, LPGAT1, TGFB2, COCH, KIF2C, ZNF865, SIDT2, BPIFA3, EEF1D, RAD51, CDC50A, OOSP2, MRPL41, HNRNPU, CCDC183, EPN3, ZFX, MYL6B, IQSEC2, URI1, MAGEC3, NONO, OPCML, SLC35F5, SYT15, PUF60, MYT1L, OPHN1, INO80D, ITPK1, SEMA4F, TUBGCP2, PHIP, OTUD7A, PISD, CACNA1E, CCDC89, PAXX, CHD8, AHDC1, PDE11A, SMAD6, GEMIN8, MID1, EBF3, SIN3A, ARID2, TAS2R14, GNAI1, DDX3X, CKAP2L, NSD2, RYBP, WTIP, PHF6, TARS2, AKT3, PRSS48, FIP1L1, CALHM6, ZFPL1, LEO1, OXSR1, GET4, NOC4L, USP9X, METAP1D, LPIN1, RARG, CAMTA1, CNOT3, NSD1, CD81, LARP7, MBD5, SELENON, ENKUR, ETF1, CFAP44, LRP1B, NFIX, WASF3, SLC22A23, SLC2A1, PLEKHB2, DCX, BTBD19, NLRP7, CHST10, SNX11, STAG2, PAQR6, SYDE1, ACSS1, SET, HACL2, ARMC8, SNAP25, SOX5, KAT6A, CTH, ZBTB10, PAK4, LMO4, ARHGAP18, ARID1A, BACE1, SKAP2, LMO2, PCK2, BCOR, MEF2C, MECP2, BHLHE40, RFX7, SOX11, TNFRSF21, NUCLEOLIN, PPP2R3A, GIMAP1, MEA1, HIVEP2, RNF167, VEZF1, CBL, CLTC, TMPRSS9, AADAC, SDSL, KLHDC2, CREBZF, TBL1XR1, CATSPERT, SKIDA1, EFTUD2, GALNT14, SYNCRIP, CHAF1A, SMARCD1, BRWD3, BCL11A, APCS, B4GALT1, TEKTIP1, MMP21, ASXL1, FERRY3, OTX2, POLM, KCNE2, PA2G4, NAPG, SETD5, BCHE, SCGN, LAMB1, ATP6V0C, CAMK2A, SMPD2, PHF8, LZTFL1, DNMT3A, KIT, PPARGC1A, FOXP1, KRT18, PPP2R1A, PURA, PQBP1, ZNF273, H4C8, GCM1, KDM5C, NEXN, EIF4G2, TBXT, PHF12, COL23A1, DDRGK1, TPO, ANP32A, TRIM72, RNF111, ARGLU1, SETD2, STXBP1, ZFYVE27, TOP2B, TTC9C, PPP4R4, TSLIG3A, LIMA1, OTX1, CLSTN3, HSPA9, SIRPB1, CDC25A, DNAJB6, SECTM1, SEMA4C, WDR45, TSPEAR, MTM1, CHD5, SGSM3, CCDC42, FAXDC2, CAMKV, ZSCAN22, GNAO1, CACNA1S, CCDC138, CFAP45, HDAC7, POU4F2, FNTB, DDX31, EYA1, CCDC27, SAP130, PRR12, SEMA6B, SYVN1, HNRNPA2B1, STX2, MSL3, DNAJC11, PDHA1, CKB, ERCC4, FOXP2, FOXG1, GLYR1, NFE2L2, MED16, YES1, DOP1A, INTS11, GOLPH3, SLC13A2, TAB2, OFD1, FBN1, CASK, MYSM1, KHSRP, ASH1L, ZNF775, MIA2, PGD, SPEN, BPNT2, AKAP7, MPZ, PLA2G15, POGZ, ZNF644, TDP1, DHCR7, NFX1, HNRNPD, GALNT3, LRIT1, SNRNP70, ZFC3H1, MAN1B1, CEP85L, MATK, VPS53, CCDC82, TRAF7, GUCA2A, RSPH14, PAX2, REPS2, SATB2, NFIB, LRRFIP2, TADA2A, TCF20, RPS20, LRRC46, ZBED11, TFE3, TCF7L2, WDR87, MN1, RASSF8, KMT5B, SPATA2, SRCAP, PGBD4, ZNF567, DENND1B, CHAMP1, SLC35A2, ENO3, HPD, FAM227A, ANKRD11, PCDHGA2, JAZF1, GALM, PHF1, BBX, POU3F3, TRPC4AP, ATG9A, ARCN1, BPTF, MCM8, ADD1, EHMT1, LDB1, DLG4, PKD2L1, P3H2, SF1, EPB41L4A, MAP2, ARID1B, CAPRIN1, GLUD2, PHTF2, PPM1D, TEX12, ZBTB7A, KLHL41, TCEAL1, VDR, CUL3, IRF2BPL, TCF4, HK1, GOLM1, SULT4A1, KMT2A, IARS2, NLRP4, S1PR4, OLFML2B, BCORL1, NPFFR2, PCDH19, PDE4DIP, PDX1, EXOC2, HTR3C, KANSL1, ARL14EP, BNC2, RABGAP1L, LRIF1, ITFG2, EIF4A2, CREBBP, FADS3, DIPK2B, GFOD2, DONSON, ZMIZ1, WDR26, KCNJ4, MAP4K4, CTNNB1, WDR41, CTSZ, ZNF7, STXBP3, TRIP12, KCNC4, OPA1, PSD2, SAFB, MEIS2, UPF3B, NR2F6, WAC, P4HA3, VAPA, HDAC8, IL23R, ST8SIA4, MYH13, ZBTB20, CDKN2AIP, SLC44A4, RRAS, PSMA2, LARP4B, PHF5A, DNAJC17, RRM2, CYRIA, FBXO11, DYRK1A, SMARCA5, SLC6A1, NR3C2, CEP112, FUCA2, QRICH1, NNT, SVIP, GDAP1L1, ZMYM2, C3AR1, TRIML1, MINDY3, POLR1E, UBE3A, PLEK, YTHDF1, TENT2, FOSL2, KCNB1, DNAI1, ARHGEF9, DECR1, GARIN1B, TRAPPC14, PRRX2, CYP2C8, RAB5IF, PTMA, RNPS1, ZFP36L2, XRCC5, ERI1, VWCE, EP300, MTA1, ADNP, RASGEF1A, KMT2C, ZNF623, YME1L1, UBTF, CNKSR2, CFAP95, WDR13, IL1RAPL2, USP14, RAB18, BRWD1, SYNGAP1, DBR1, DACT1, DDX46, GPRIN1, FRYL, LY6E, CHMP7, HOXC10, COQ9, NEXMIF, ECHS1, HNRNPK, NPAS1, KAT6B, CDKL5, ZBTB1, PUM2
Column: NIHMS971466-supplement-3.xlsx-SupplementaryTable18-symbol
Caption: limited number of individuals sequenced and the low missense:synonymous ratios observed for each species (**Supplementary Table 1**)

Genes (248): SCN2A, GRIN2B, SYNGAP1, KCNQ2, RAB11A, KAT6B, KIF11, SYT1, HDAC8, ANKRD11, SRCAP, EHMT1, DDX23, CDC42BPB, UPF3B, SNAP25, SOX5, KIF1A, ZBTB20, TNPO3, GABRB3, PIK3CA, NONO, PHIP, CHD7, DCX, SIX3, ASIC2, ERI1, PUM2, PTPN11, GIGYF1, ZBED11, MED12, AUTS2, YWHAG, KAT6A, PTEN, DLG4, SETBP1, MSL3, SMAD6, TRAF7, ASXL3, MEF2C, SMC3, PRR12, HIVEP3, BRPF1, PACS2, PPP2R1A, PAXX, LDB1, TBR1, DYNC1H1, DNMT3A, ARID1B, NSD1, KDM5B, PHF8, SLC6A8, CNOT3, MN1, USP7, CNKSR2, ZBTB10, MECP2, SETD2, EP300, PRPF40A, BTF3, KDM5C, GRIN2A, NOC4L, U2AF2, EZH2, FOSL2, POU3F3, ODC1, DSCAM, CREBBP, FHDC1, KCNQ3, KMT2C, FOXG1, SLC35A2, NFIX, CDK13, GATAD2B, RAC1, KIF5C, POGZ, CUL3, SMAD4, CTNNB1, SET, CBL, RBM12, ANK2, KDM6A, NAA10, UBTF, PSD3, EEF1A2, HIVEP2, CHD4, RP1L1, TRIP12, AHDC1, SOX11, EFTUD2, GABBR2, NEXMIF, KCNB1, SMARCD1, PHF5A, YY1, KDM6B, CACNA1E, CLTC, NALCN, KMT5B, ACTL6B, PUF60, ADNP, HECW2, TBL1XR1, ASXL1, GNAI1, SNX11, RAI1, MAP4K4, OTX2, TFE3, SATB2, PRKD1, TAF1, GNAO1, LEO1, ATP6V0A1, GABRA1, SPRED2, H1-4, CHD2, TCF12, ZBTB7A, NSD2, SON, ARHGEF9, SMC1A, MYH13, CSNK1E, SMARCA2, SETD5, SMARCA4, GABRB2, VEZF1, KMT2A, PPP2R5D, NACC1, FZD10, ZRANB1, ZFHX3, TRA2B, PURA, CUX2, PBX1, SCN1A, CTCF, NR2F1, WDR45, EBF3, SCN8A, TRIO, SIN3A, CSNK2A1, OTX1, STAG1, DNM1, MAP2K1, DYRK1A, NAA15, TCF4, HNRNPU, LARP7, CHD8, TNPO2, HUWE1, PACS1, CHD3, ATP1A2, MBD5, ARID2, MED15, TAOK1, ITPR1, TAB2, FOXP1, FOXP2, MYT1L, GALR3, ZBTB18, PTCHD1, CHAMP1, COPG1, CCNL2, STXBP1, TCF20, SETD1A, BCL11A, WAC, CDKL5, SHANK3, TLK2, QRICH1, LARP4B, IQSEC2, BRAF, ZC4H2, LRATD1, WDR26, MED13L, ZFX, CASK, SLC6A1, PHF21A, FBXO11, PDHA1, TRRAP, LRIT1, TCF7L2, SOX4, ILF2, SLC2A1, HIF3A, ASH1L, DDX3X, USP9X, PPP1CB, HNRNPK, CAMK2A, KANSL1, SYNCRIP, PPM1D, SRRM2, MORC2, KCNH1, PCGF2
Column: NIHMS971466-supplement-3.xlsx-SupplementaryTable21-Symbol
Caption: limited number of individuals sequenced and the low missense:synonymous ratios observed for each species (**Supplementary Table 1**)

Paper: PMC6237276
